Paper: PMC9193908
Source: Rummagene, which extracts columns of genes from supplementary tables. Genes are given as human symbols even where the study used another organism, and not in the table's order.

Column: main.nxml--Item_no
Caption: **Table 2**  Cronbach's alpha and factor loadingαANXOI3OI7OI9OI11OI15OI20DEPOI2OI5OI14OI18OI21INTEROI4OI10OI13OI16SOMAOI1OI6OI8OI12OI17OI19All items
Genes (15): BMP1 COL1A1 CREB3L1 CRTAP IFITM5 KDELR2 MBTPS2 MESD P3H1 PPIB SERPINH1 SPARC TENT5A TMEM38B WNT1
